Paper: PMC5133925
Source: Rummagene, which extracts columns of genes from supplementary tables. Genes are given as human symbols even where the study used another organism, and not in the table's order.

Column: ijms-17-01930-s001.xls-tableS1-Unnamed_2
Caption: Click here for additional data file
Genes (187): OR10A2, OR10A3, OR10A4, OR10A5, OR10A6, OR10A7, OR10AD1, OR10AG1, OR10C1, OR10G2, OR10G3, OR10G4, OR10G7, OR10G8, OR10G9, OR10H1, OR10H2, OR10H3, OR10H4, OR1A1, OR1A2, OR1B1, OR1C1, OR1D2, OR1D5, OR1E1, OR1E2, OR1F1, OR1G1, OR1I1, OR1J1, OR1J2, OR1J4, OR1K1, OR1L1, OR1L3, OR1L4, OR1L6, OR1L8, OR2B11, OR2B2, OR2B3, OR2B6, OR2C1, OR2C3, OR2D2, OR2D3, OR2F1, OR2F2, OR2G2, OR2G3, OR2G6, OR2H1, OR2H2, OR2J2, OR2J3, OR2K2, OR2L13, OR2L2, OR2L3, OR2L5, OR2L8, OR2M2, OR2M3, OR2M4, OR2M5, OR2M7, OR2S2, OR2T1, OR2T10, OR2T11, OR2T12, OR2T2, OR2T27, OR2T29, OR2T3, OR2T33, OR2T34, OR2T35, OR2T4, OR2T5, OR2T6, OR2T8, OR2V1, OR2V2, OR2W1, OR2W3, OR2Y1, OR2Z1, OR4X2, OR51A2, OR51A4, OR51A7, OR51B2, OR51B4, OR51B5, OR51B6, OR51D1, OR51E1, OR51E2, OR51F1, OR51F2, OR51G1, OR51G2, OR51I1, OR51I2, OR51L1, OR51M1, OR51Q1, OR51S1, OR51T1, OR51V1, OR52A1, OR52A5, OR52B2, OR52B4, OR5A1, OR5A2, OR5AC2, OR5AK2, OR5AN1, OR5AP2, OR5AR1, OR5AS1, OR5AU1, OR5B12, OR5B17, OR5B2, OR5B21, OR5B3, OR5C1, OR5D13, OR5D14, OR5D16, OR5D18, OR5D3, OR5F1, OR5H1, OR5H14, OR5H15, OR5H2, OR5H6, OR5I1, OR5J2, OR5K1, OR5K2, OR5K3, OR5K4, OR5L1, OR5L2, OR5M1, OR5M10, OR5M11, OR5M3, OR5M8, OR5M9, OR5P2, OR5P3, OR5T1, OR5T2, OR5T3, OR5V1, OR5W2, OR6A2, OR8G5, OR8H1, OR8H2, OR8H3, OR8I2, OR8J1, OR8J3, OR8K1, OR8K3, OR8K5, OR8S1, OR8U3, OR8U8, OR8U9, OR9A2, OR9A4, OR9G1, OR9G4, OR9G9, OR9I1, OR9K2, OR9Q1, OR9Q2

Column: ijms-17-01930-s001.xls-tableS1-Unnamed_9
Caption: Click here for additional data file
Genes (183): OR10H5, OR10J1, OR10J5, OR10K1, OR10K2, OR10P1, OR10Q1, OR10R2, OR10S1, OR10T2, OR10V1, OR10W1, OR10X1, OR10Z1, OR11A1, OR11G2, OR11H1, OR11H12, OR11H2, OR11H4, OR11H6, OR11L1, OR12D2, OR12D3, OR13A1, OR13C2, OR13C3, OR13C4, OR13C5, OR13C8, OR13C9, OR13D1, OR13F1, OR13G1, OR13H1, OR13J1, OR14A16, OR14I1, OR14J1, OR1M1, OR1N1, OR1N2, OR1Q1, OR1S1, OR1S2, OR2A1, OR2A12, OR2A14, OR2A2, OR2A25, OR2A4, OR2A42, OR2A5, OR2A7, OR2AE1, OR2AG1, OR2AG2, OR2AK2, OR2AP1, OR3A1, OR3A2, OR3A3, OR4A15, OR4A16, OR4A47, OR4A5, OR4B1, OR4C11, OR4C12, OR4C13, OR4C15, OR4C16, OR4C3, OR4C45, OR4C46, OR4C6, OR4D1, OR4D10, OR4D11, OR4D2, OR4D5, OR4D6, OR4D9, OR4E2, OR4F15, OR4F16, OR4F17, OR4F21, OR4F5, OR4F6, OR4K1, OR4K13, OR4K14, OR4K15, OR4K17, OR4K2, OR4K5, OR4L1, OR4M1, OR4M2, OR4N2, OR4N4, OR4N5, OR4P4, OR4Q3, OR4S1, OR4S2, OR4X1, OR52B6, OR52D1, OR52E2, OR52E4, OR52E6, OR52E8, OR52H1, OR52I1, OR52I2, OR52J3, OR52K1, OR52K2, OR52L1, OR52M1, OR52N1, OR52N2, OR52N4, OR52N5, OR52R1, OR52W1, OR56A1, OR56A3, OR56A4, OR56A5, OR56B1, OR56B4, OR6B1, OR6B2, OR6B3, OR6C1, OR6C2, OR6C3, OR6C4, OR6C6, OR6C65, OR6C68, OR6C70, OR6C74, OR6C75, OR6C76, OR6F1, OR6K2, OR6K3, OR6K6, OR6M1, OR6N1, OR6N2, OR6P1, OR6Q1, OR6S1, OR6T1, OR6V1, OR6X1, OR6Y1, OR7A10, OR7A17, OR7A5, OR7C1, OR7C2, OR7D2, OR7D4, OR7E24, OR7G1, OR7G2, OR7G3, OR8A1, OR8B12, OR8B2, OR8B3, OR8B4, OR8B8, OR8D1, OR8D2, OR8D4, OR8G1
